Paper: PMC11179983
Source: Rummagene, which extracts columns of genes from supplementary tables. Genes are given as human symbols even where the study used another organism, and not in the table's order.

Column: v319.xml-Table_3-Gene_Symbol
Genes (15): YWHAB, S100A8, CAPN1, YWHAG, FBP1, LGALS3, ACTC1, AKR1A1, CNDP2, SELENBP1, TAGLN2, UBA1, TUBB4B, MSLN, CLIC1

Column: v319.xml-Table_4-Gene_Symbol
Genes (15): APLP2, CLSTN1, IGFBP7, SPON1, CHI3L1, B4GAT1, OPTC, FBLN1, WIF1, ENPP2, DKK3, LTBP2, RBP3, APP, SPP1

Column: v319.xml-Table_5-Gene_Symbol
Genes (15): DMBT1, SERPINB1, KRT19, LACRT, KRT13, ANXA1, MUC5AC, CST4, S100A9, ANXA2, LTF, TGM2, MYH14, PIGR, KRT4

Column: v319.xml-Table_6-Gene_Symbol
Genes (15): SPP1, CLSTN1, TTR, EFEMP1, GPX3, ENPP2, DKK3, RBP3, LTBP2, APOE, APLP2, WIF1, PTGDS, OPTC, SERPINF1

Column: v319.xml-Table_7-Gene_Symbol
Genes (28): CLU, ENO1, ALB, IGLL5, CP, C3, ORM1, KRT1, HP, AZGP1, LCN1, CFB, KRT10, HPX, KRT9, TF, LTF, PKM, GSN, APOA1, GC, GAPDH, IGK, SERPINA1, SERPINA3, PRR4, ACTB, KRT2
